Paper: PMC4526565
Source: Rummagene, which extracts columns of genes from supplementary tables. Genes are given as human symbols even where the study used another organism, and not in the table's order.

Column: pntd.0003978.s001.xls-Sheet1-S1_Table_Transformed_and_Inverted_Fluidigm_Gene_Expression
Caption: from 0 (no expression) to 30 (very high abundance). All measurements are reported in **S1 Table**  Transformed Fluidigm data.(XLS)  Click here for additional data file
Genes (88): AFF3, AQP9, AURKA, BCLAF1, BIN1, BLK, BLZF1, C5AR1, CAPZA1, CCNB2, CD164, CD19, CD72, CD79A, CDC45, CDCA5, CENPM, CYRIB, DDX24, DTWD2, DYRK1A, EBF1, EPB42, EPSTI1, FCRLA, GMPR, GRB2, HCK, HERC5, HERPUD2, HIF1A, HNRNPK, IFIT1B, IFIT2, IL17RD, IMP3, ING3, IRF7, JAML, LAGE3, MBOAT7, MCM4, MCTS1, MX1, NIBAN3, NPTN, NUP214, NUSAP1, OAS3, OCIAD1, OCIAD2, OR2W3, PBX1, PHC2, POU2AF1, PPP3CA, PTPRC, RO60, RSAD2, SAE1, SAMD9L, SELENBP1, SERINC3, SERPING1, SF3B1, SIRPA, SLA, SLC4A1, SLK, SNCA, SNRPD2, SOD2, SP3, SRP54, TENT2, TK1, TMED4, TNS1, TRIM33, TSEN34, TYMS, USP49, VHL, VPREB3, WIPF1, ZFAND5, ZNF14, ZNF682

Column: pntd.0003978.s006.xls-Sheet1-S6_Table_Main_and_Interaction_effects_from_RNASeq
Caption: fact, 175 genes show a significant timepoint-by-population interaction effect at p<0.05 (ANOVA, Fig 4C; **S6 Table**)  Magnitude and significance of differentially expressed genes.(XLS)  Click here for additional data file
Genes (81): ACP2, AGPAT3, ANKRD22, ANXA2, APOL3, ATP1B3, BATF2, C5orf15, CALHM6, CARS2, CASP10, CD74, CNDP2, CNP, CTSH, CYFIP1, DPYSL2, EIF2S2, EIF5AL1, G3BP1, GBP4, GBP5, GCH1, GSDMD, GSTK1, GSTO1, HLA-DMA, IFI30, IFI6, IL15RA, IRF5, LAP3, LGALS3BP, MAFB, MT2A, MTMR11, MYOF, NAPA, NDUFA9, NPC2, NUP62, PDIA3, PLAAT4, PLAGL2, PLEKHO1, PML, POGK, POMP, PPA1, PSMA3, PSMA4, PSMA6, PSMB10, PSMB5, PSMC6, PSME1, PSME2, RAB20, RILP, RIPK2, RPL12, SCO1, SCO2, SERF2, SERPINB9, SERPING1, SLC2A6, SLC7A7, SMC1A, SMCO4, SNRPB2, SNRPG, SSB, TFEC, TMSB10, TNFSF13, TPMT, TSPAN17, TYMP, UTP3, WARS1

Column: pntd.0003978.s006.xls-Sheet1-Unnamed_4
Genes (123): ABHD5, ABTB1, ADAM19, ADGRE3, AGO4, AGTPBP1, AHCTF1, AKAP10, AKT1, ANPEP, APMAP, ARHGAP9, ARHGDIB, ARID4A, ARPC2, ASAH1, ATM, ATP2B4, ATP8A1, BASP1, BTG1, C5AR1, CAMK2G, CAT, CCNG2, CD163, CD302, CERS2, CHD2, CNBP, CXCR1, CXCR2, CYTIP, DAPK2, DAZAP2, DDX17, DGAT2, DHRS7, DICER1, DNAJC3, ERGIC1, FNIP1, GAB3, GLIPR1, GNB1, GTF2I, HAL, HCLS1, HEXB, HLA-C, IDS, IFNGR1, IGF1R, INKA2, IPMK, IRAG1, IRAG2, IRS2, ITGAX, JAK1, JAML, KIAA0232, LAPTM5, MANSC1, MAP3K1, MAP3K2, MAPK1, MAPK13, MBP, MGRN1, MME, MMP25, MYO1F, MYO9B, NCOA4, NPL, NUP214, OSBPL8, PACSIN2, PAK2, PECAM1, PIK3CD, PLEKHM1, PLPPR2, PPP2R5A, PRKDC, PROK2, PSD4, PYGL, RAD21, RASSF3, RPS6KA1, RTN3, S100P, SEL1L3, SH3KBP1, SIRPA, SLC11A1, SLC37A3, SLC44A2, SLC6A6, SMARCA2, SORL1, SRPK2, SSH2, STAT5B, STAT6, STXBP5, TALDO1, TBC1D14, TBXAS1, TLE3, TMBIM6, TMEM43, TMEM50A, TMEM71, TNFRSF10C, TPD52L2, UBE2R2, VNN2, WLS, ZNF516, ZYX

Column: pntd.0003978.s006.xls-Sheet1-Unnamed_8
Genes (67): ACP2, AGPAT3, ANXA2, APOL3, ARID4A, ATM, ATP1B3, C5orf15, CARS2, CASP10, CD74, CNBP, CNDP2, CNP, CTSH, CYFIP1, DPYSL2, EIF2S2, EIF5AL1, G3BP1, GNB1, GSDMD, GSTK1, GSTO1, HLA-C, HLA-DMA, IFI30, IPMK, IRF5, MAFB, MTMR11, NAPA, NDUFA9, NPC2, NUP62, PDIA3, PLAAT4, PLEKHM1, PLEKHO1, POGK, POMP, PPA1, PSMA4, PSMA6, PSMB10, PSME1, PSME2, RAB20, RILP, RIPK2, RPL12, SCO1, SEL1L3, SERF2, SERPINB9, SLC2A6, SLC7A7, SMARCA2, SMCO4, SNRPB2, SNRPG, SSB, TMSB10, TNFSF13, TPMT, TYMP, UTP3

Column: pntd.0003978.s006.xls-Sheet1-Unnamed_12
Genes (101): ABHD5, ABTB1, ADGRE3, AGO4, AGTPBP1, AHCTF1, AKAP10, AKT1, ANPEP, APMAP, ARHGAP9, ARHGDIB, ARPC2, ASAH1, ATP2B4, BASP1, BTG1, C5AR1, CAMK2G, CAT, CCNG2, CD163, CD302, CERS2, CHD2, CXCR1, CXCR2, CYTIP, DDX17, DGAT2, DHRS7, DICER1, DNAJC3, ERGIC1, GAB3, GLIPR1, GTF2I, HAL, HCLS1, HEXB, IDS, IFNGR1, INKA2, IRAG2, ITGAX, JAK1, JAML, KIAA0232, MANSC1, MAP3K1, MAP3K2, MAPK1, MAPK13, MBP, MME, MMP25, MYO1F, NCOA4, NPL, NUP214, OSBPL8, PACSIN2, PAK2, PECAM1, PIK3CD, PLAGL2, PLPPR2, PPP2R5A, PRKDC, PROK2, PSD4, PSMB5, PSMC6, PYGL, RAD21, RASSF3, RPS6KA1, RTN3, S100P, SH3KBP1, SIRPA, SLC11A1, SLC37A3, SLC44A2, SLC6A6, SORL1, SRPK2, SSH2, STAT6, STXBP5, TALDO1, TBC1D14, TBXAS1, TLE3, TMEM43, TMEM50A, TMEM71, TNFRSF10C, VNN2, ZNF516, ZYX

Column: pntd.0003978.s006.xls-Sheet1-Unnamed_16
Genes (172): ABHD5, ABTB1, ACP2, ADGRE3, AGO4, AGPAT3, AGTPBP1, AHCTF1, AKAP10, AKT1, ANPEP, ANXA2, APMAP, APOL3, ARHGAP9, ARHGDIB, ARID4A, ARPC2, ASAH1, ATM, ATP1B3, ATP2B4, BASP1, BTG1, C5AR1, C5orf15, CAMK2G, CARS2, CASP10, CAT, CCNG2, CD163, CD302, CD74, CERS2, CHD2, CNBP, CNDP2, CNP, CTSH, CXCR1, CXCR2, CYFIP1, CYTIP, DDX17, DGAT2, DHRS7, DICER1, DNAJC3, DPYSL2, EIF2S2, EIF5AL1, ERGIC1, G3BP1, GAB3, GCH1, GLIPR1, GNB1, GSDMD, GSTK1, GSTO1, GTF2I, HAL, HCLS1, HEXB, HLA-C, HLA-DMA, IDS, IFI30, IFNGR1, INKA2, IPMK, IRAG2, IRF5, ITGAX, JAK1, JAML, KIAA0232, LGALS3BP, MAFB, MANSC1, MAP3K1, MAP3K2, MAPK1, MAPK13, MBP, MME, MMP25, MTMR11, MYO1F, NAPA, NCOA4, NDUFA9, NPC2, NPL, NUP214, NUP62, OSBPL8, PACSIN2, PAK2, PDIA3, PECAM1, PIK3CD, PLAAT4, PLAGL2, PLEKHM1, PLEKHO1, PLPPR2, POGK, POMP, PPA1, PPP2R5A, PRKDC, PROK2, PSD4, PSMA4, PSMA6, PSMB10, PSMB5, PSMC6, PSME1, PSME2, PYGL, RAB20, RAD21, RASSF3, RILP, RIPK2, RPL12, RPS6KA1, RTN3, S100P, SCO1, SCO2, SEL1L3, SERF2, SERPINB9, SH3KBP1, SIRPA, SLC11A1, SLC2A6, SLC37A3, SLC44A2, SLC6A6, SLC7A7, SMARCA2, SMCO4, SNRPB2, SNRPG, SORL1, SRPK2, SSB, SSH2, STAT6, STXBP5, TALDO1, TBC1D14, TBXAS1, TFEC, TLE3, TMEM43, TMEM50A, TMEM71, TMSB10, TNFRSF10C, TNFSF13, TPMT, TYMP, UTP3, VNN2, ZNF516, ZYX

Column: pntd.0003978.s005.xls-Sheet1-S5_Table_Genes_positively_correlated_with_each_Axis_at_NLP_3_in_a_multivariate_model
Caption: a Fluidigm nanoscale RT-qPCR array targeting 96 genes referred as “blood informative transcripts” (BIT) (**S5 Table**)  Blood informative transcript (BIT) axes values for Fluidigm (A) and RNASeq (B) data.(XLS)  Click here for additional data file
Genes (29): ANKHD1, ANXA7, ARHGEF18, BFAR, BLTP2, CFDP1, CUL1, DCAF13, EIF3C, EIF4G1, FIS1, GET3, GNB1, GPAA1, GYS1, KLHL12, NDUFA11, NUMA1, PPP1R7, PPP6R1, RANBP3, RASA3, SAE1, SLC25A5, SNRPD2, UQCRFS1, USP8, VPS51, WASHC2A

Column: pntd.0003978.s005.xls-Sheet1-Unnamed_4
Genes (76): ADIPOR1, AHSP, ALAS2, ASCC2, ATP5F1E, BCL2L1, BNIP3L, BPGM, C9orf78, CA1, CARM1, CTSB, DCAF12, DMTN, EIF2AK1, EIF3C, EPB41, EPB42, FAXDC2, FBXO7, FBXO9, FKBP8, FOXO4, FUNDC2, GATA1, GFUS, GLRX5, GMPR, GPR146, GPS2, GSPT1, HAGH, HBD, HEMGN, IGF2BP2, LGALS3, LYL1, MAF1, MARF1, MBNL3, MIMS2, MKRN1, MXI1, OAZ1, OR2W3, PCGF5, PINK1, PNPLA8, PPM1A, PSMF1, RBM38, RIOK3, SELENBP1, SERF2, SESN3, SIAH2, SLC25A39, SLC4A1, SLC6A8, SNCA, SRRD, STRADB, TENT5C, TMOD1, TRIM58, TSPAN5, UBB, UBXN6, VCF1, WASF2, WDR45, YBX1, YBX3, YOD1, ZBTB35, ZER1

Column: pntd.0003978.s005.xls-Sheet1-Unnamed_8
Genes (47): ACSS1, BANF1, BANK1, BRMS1, C1orf52, CD22, CD37, CD72, CD79A, COQ4, CTDNEP1, DPEP2, DPF2, FCMR, FCRL2, HMGN3, INPP5B, KRCC1, MANBAL, MBOAT7, MLKL, MRM2, MS4A1, NAGK, NFATC1, PLAGL1, PNN, POLR1H, POU2AF1, RAB37, RNF122, RPL36AL, RPL37, RPS17, RPS4X, SLC35H1, SNRPC, SNRPG, STAT2, SYS1, TNIP2, TRA2A, TRMT112, VDAC2, ZC3H4, ZNF200, ZNF766

Column: pntd.0003978.s005.xls-Sheet1-Unnamed_12
Genes (166): ACAP2, ACLY, ACTR2, ACTR3, ADAM10, ADAM17, AFF4, AGTPBP1, ANKRD17, ANKRD44, ARID4A, ARIH1, ATM, B2M, B3GNT5, BACH1, BCLAF1, BNIP2, BOD1L1, BRWD3, CASS4, CCNG2, CD46, CDC50A, CDC73, CDK17, CDK19, CHD1, CHUK, CMTM6, CREBRF, CSDE1, CTSS, CUL1, CYB5R4, CYLD, DDX21, DICER1, DIP2B, DOCK11, DYM, EIF3A, EIF3D, ELF1, ELOVL5, EML4, EPB41, ERO1A, FAM13B, FAM53C, FOXN3, FPR2, FYB1, GALNT1, GLIPR1, GNA13, GNB1, GPATCH8, GTF2I, HECTD1, HERC3, HIF1A, HIPK3, IL1RAP, IQGAP1, ITGA4, LCP1, LRRFIP1, LRRK2, LYN, MARF1, MED13L, MEGF9, MKLN1, MME, MNDA, MYCBP2, MYSM1, NCOA1, NFE2L2, NIPBL, NR3C1, NUP153, OAT, OSER1, OSTM1, PARP8, PDCD10, PHF3, PIK3R1, PKN2, PNPLA8, PPIP5K2, PPP2R5D, PPTC7, PRCP, PRDM2, PRDM4, PTP4A1, PTPN11, PTPRC, PUM2, RAD23B, RAPGEF2, RASA3, RASSF3, RB1CC1, RELCH, RESF1, RICTOR, RIPOR2, RNF111, RNF169, RPS6KA3, RPS6KB1, SAMD9, SAMHD1, SAMTOR, SCAF11, SCOC, SDCBP, SDE2, SEL1L, SERINC1, SLC8A1, SLK, SLU7, SMCHD1, SNX10, SNX13, SOS2, SP100, SP110, SP3, SRGN, STAG2, TAOK3, TCP11L2, TENT2, THOC2, TLR8, TMCC3, TMED5, TMEM154, TMF1, TPR, TRAPPC10, TRAPPC8, TUT7, UBR5, USP25, USP32, USP38, USP8, USP9X, VPS41, WASHC2A, WASHC4, XRCC5, XRN1, YWHAB, ZBTB2, ZDHHC20, ZNF117, ZNF207, ZNF800

Column: pntd.0003978.s005.xls-Sheet1-Unnamed_16
Genes (346): ABHD16A, ABHD5, ACOX1, ACSL1, ACTN1, ADAM10, ADAM19, ADAM8, ADAR, ADGRE2, ADGRE3, ADGRG3, AGO4, AGTPBP1, AKNA, ALOX5, ANPEP, ANXA11, APMAP, APOBR, AQP9, ARAP1, AREL1, ARHGAP25, ARHGAP26, ARHGAP9, ARHGEF11, ARHGEF2, ARPC2, ARRB2, ATF6, ATG16L2, BACH1, BASP1, BAZ2B, BEST1, BNIP2, BOD1L1, BTNL8, C16orf54, C1RL, C5AR1, CCDC71L, CD163, CD82, CDC42EP3, CFLAR, CHD2, CKLF, CLIC1, CMTM6, CORO1A, CPEB4, CPSF7, CR1, CREB5, CREBRF, CSF3R, CSNK1D, CTDSP2, CUL4B, CXCR1, CXCR2, CYBA, CYSTM1, CYTH4, DDAH2, DDX60L, DENND3, DENND5A, DGAT2, DGCR2, DHX34, DHX8, DICER1, DIP2B, DNM2, DOK3, DYSF, E2F3, ECE1, EGLN1, EIF3C, ELL, ENTPD1, ERGIC1, F5, FAM120AOS, FAM53C, FBXL5, FCGR2A, FCGR2C, FLOT2, FMNL1, FNDC3B, FNIP1, FOSL2, FPR1, FPR2, FRAT2, FURIN, GAB2, GCA, GLIPR1, GLT1D1, GMFG, GMIP, GNB1, GNB2, GNG10, GPSM3, GRAMD1A, GRB2, GRK2, GRK6, GTF2I, H3-3B, HAL, HAPSTR1, HCK, HCLS1, HIPK3, HRH2, HSD17B11, HYCC2, ICAM3, IDS, IFITM2, IFNAR1, IFNGR1, IGF2R, IL17RA, IL1R2, IL1RAP, IL4R, IPMK, IQGAP1, IQSEC1, IRAG1, IRAG2, ITGA5, ITPRIP, JAML, KCNJ15, KDM6B, KIAA0232, KIDINS220, KLF6, KLF7, KLHL12, KLHL2, LCP1, LILRA6, LILRB3, LITAF, LRCH4, LRP10, LSP1, LYN, MANSC1, MAP2K3, MAP3K1, MAP3K2, MAP4K4, MAPK13, MAPK14, MARF1, MAU2, MBOAT7, MBP, MCEMP1, MCTP2, MEFV, MEGF9, MGAM, MKNK2, MLLT1, MME, MMP25, MNDA, MSL1, MSRB1, MTHFS, MTMR3, MX2, MYD88, MYO1F, MYO9B, NAIP, NAMPT, NBEAL2, NCF2, NCF4, NCOA1, NDEL1, NFE2, NIBAN1, NOTCH2, NPEPPS, NPL, NRDC, NUMB, NUP214, P2RY13, PACSIN2, PCNX1, PDLIM7, PFKFB3, PFKFB4, PGAP6, PHC2, PHF21A, PICALM, PIK3CD, PINK1, PJA2, PLCG2, PLEKHM1, PLXDC2, PLXNC1, POR, PPM1F, PPP1R12B, PRCP, PREX1, PROK2, PRRC2A, PSTPIP1, PTAFR, PTEN, PXK, PXN, PYGL, QPCT, RAB5C, RALB, RALGAPA2, RARA, RASGRP4, RASSF2, RASSF3, RASSF5, RBM47, RBPJ, RESF1, RGS14, RGS2, RHOG, RIN3, RIPOR2, RNF13, RNF149, RNF24, RPS6KA1, RTN3, RUBCNL, S100A11, S100P, SAMTOR, SART1, SDCBP, SEC14L1, SELL, SERINC1, SERPINA1, SH3BP5L, SH3GLB1, SH3KBP1, SHKBP1, SIRPA, SLC11A1, SLC12A6, SLC12A9, SLC16A3, SLC37A3, SLC44A2, SLC6A6, SLCO3A1, SORL1, SOS2, SP1, SP110, SPI1, SRGN, SRPK1, SRXN1, SSH2, ST3GAL2, STAG2, STAT5B, STAT6, STEAP4, STX3, SVIL, SYTL3, TALDO1, TBC1D14, TBL1X, TBXAS1, TCIRG1, TDP2, TECPR2, TET2, TGFBR2, TIMP2, TLE3, TLR1, TLR2, TLR4, TLR5, TLR6, TLR8, TMCC3, TMEM71, TNFRSF10C, TNFRSF1A, TNFRSF1B, TP53I11, TPD52L2, TPR, TREML2, TRIM25, TUG1, UBAP1, UBN1, UBR2, UBXN2B, ULK1, UNC13D, USP32, USP48, VASP, VMP1, VNN2, VSIR, WAS, WDFY3, WDFY4, WLS, XPO6, YPEL3, ZDHHC18, ZFP36L1, ZNF467, ZNF746, ZYX

Column: pntd.0003978.s005.xls-Sheet1-Unnamed_20
Genes (273): ABHD16A, ACSL4, ADAR, AFF1, AGPAT3, AIM2, ANKFY1, ANKRD22, AP5B1, APOL1, APOL2, APOL3, APOL6, ATG3, ATXN7, B2M, BAK1, BATF2, BAZ1A, BLTP1, BST2, BTN3A3, C1GALT1, CALHM6, CARD16, CARD6, CASP1, CASP4, CCDC71L, CD274, CD59, CEACAM1, CFLAR, CHD1, CHMP5, CIITA, CIMAP1B, CIRSR, CLEC4E, CMPK2, CMTR1, CTSB, CUL1, CYBB, CYSLTR1, DAPP1, DDAH2, DDX60, DDX60L, DHX58, DNAJA1, DTX3L, ECE1, EIF2AK2, ELF4, EMILIN2, EPSTI1, ETV6, FAM241A, FAM8A1, FAS, FBXO6, FCGR1A, FFAR2, FGD2, FYB1, GADD45B, GALM, GBP1, GBP2, GBP3, GBP4, GBP5, GCH1, GIMAP4, GK, GK3, GNB4, GPR65, GRINA, GSDMD, GTF2B, GTPBP1, GTPBP2, H2AC18, H2AC19, HCAR2, HELZ2, HERC5, IFI16, IFI30, IFI35, IFI44, IFI44L, IFI6, IFIH1, IFIT1, IFIT2, IFIT3, IFIT5, IFITM1, IFITM3, IGSF6, IL1RN, IRF1, IRF2, IRF7, IRF8, IRF9, ISG15, ISG20, ITPRID2, ITPRIP, JAK2, KARS1, KCNJ15, KIAA0040, LACTB, LAP3, LCP2, LGALS3BP, LGALS9, LHFPL2, LILRB3, LIMK2, LPCAT2, LRRK2, LY6E, ME2, MEFV, MIA3, MLKL, MOB3C, MOV10, MR1, MRM2, MSRB1, MT2A, MTHFD2, MVP, MX1, MX2, MYD88, MYOF, NADK, NAPA, NBN, NCAPH2, NCOA7, NLRC5, NMI, NT5C3A, NTNG2, NUB1, NUCB1, OAS1, OAS2, OAS3, OASL, P2RY14, PARP10, PARP12, PARP14, PARP9, PATL1, PHF11, PIK3AP1, PLAAT4, PLEK, PLSCR1, PML, POMP, PPA1, PRRG4, PSMA4, PSMB9, PSME1, PSME2, PSTPIP2, PTK2B, RAB24, RALB, RBCK1, RERE, RHBDF2, RIGI, RIPK2, RNASEL, RNF19B, RNF213, RSAD2, RTP4, SAMD9, SAMD9L, SAMHD1, SART1, SAT1, SBNO2, SCARB2, SCO2, SECTM1, SELL, SERPING1, SHISA5, SIPA1L1, SLC12A7, SLK, SMCHD1, SMG1, SNX10, SNX20, SOD2, SP100, SP110, SP140, SQOR, SSB, STAT1, STAT2, STAT5A, STX11, STX17, TAP1, TAP2, TAPBP, TASL, TDRD7, TEP1, TFEC, TIFA, TIMM10, TLR1, TLR8, TMEM123, TMEM140, TMEM268, TMX1, TNFAIP6, TNFSF10, TNFSF13B, TOP1, TOR1A, TOR1B, TRAFD1, TRANK1, TREML2, TRIM21, TRIM22, TRIM25, TRIM38, TRIM5, TRIM63, TYMP, UBE2L6, UBQLN2, UNC93B1, USP25, VAMP3, VAMP5, VCPIP1, VPS9D1, WARS1, WDFY1, WDFY3, XAF1, XRN1, ZBP1, ZC3H12A, ZC3HAV1, ZCCHC2, ZNF200, ZNF438, ZNFX1

Column: pntd.0003978.s004.xls-Sheet1-Unnamed_1
Caption: positively correlate, nominally with a Pearson correlation coefficient greater than 0.5 as listed in **S4 Table**  List of genes correlated with each BIT Axis.(XLS)  Click here for additional data file
Genes (37): AQP9, BCLAF1, BIN1, C5AR1, CD19, CD72, CD79A, DDX24, DYRK1A, EPB42, EPSTI1, GMPR, HCK, HERC5, IFIT2, IMP3, IRF7, JAML, MBOAT7, MX1, NPTN, NUP214, OAS3, OR2W3, PHC2, POU2AF1, RSAD2, SAE1, SAMD9L, SELENBP1, SIRPA, SLK, SNCA, SNRPD2, TENT2, TRIM33, TSEN34
